Paper: PMC3883356
Gene lists read by software from the paper's tables and supplementary files (Rummagene). Names were converted to human gene symbols, whatever the organism studied; row order is not kept.

Column: v1.xml-Table_2-Genesymbol
Genes (28): ADAMTS15, ATOH8, BDKRB1, BMP4, CCND1, DDIT3, DIO2, EPHA4, ETV5, GPNMB, HMOX1, ID2, IGFBP3, IL24, ITGB8, MMP1, PDGFRB, PLAC8, RRAGD, SERPINB2, SLC7A11, SMAD6, SRXN1, STC2, SULF1, TM4SF19, TNFRSF11B, TNFSF10

Column: v1.xml-Table_3-Genesymbol
Genes (29): ADAMTS5, AKR1C3, CLSTN2, CYP1B1, DHRS3, DIO2, ENPP2, FN1, FRY, GPNMB, IGFBP3, IL24, INSIG1, KIT, LURAP1L, LYPD6B, MMP1, NPPB, PIR, PPARG, RAB27B, RNF150, RRAGD, SCD, SERPINB2, SERTAD4, SULF1, TACSTD2, TNFRSF11B

Column: v1.xml-Table_4-Day_1_Fold_change
Genes (9): CYP1B1, DDIT3, HMGCS1, HMOX1, IGFBP3, INSIG1, SLC7A11, SREBF1, SREBF2
